Paper: PMC10863297
Source: Rummagene, which extracts columns of genes from supplementary tables. Genes are given as human symbols even where the study used another organism, and not in the table's order.

Column: 13148_2024_1642_MOESM1_ESM.xlsx-11_Kidney_Unique_Methylation-Genes
Genes (148): HELZ, LPL, ARHGAP10, ABCA1, GPATCH2, MAN2A1, NTNG2, DNAH5, PIEZO1, TRIM71, NR1H4, DMXL2, TUBGCP2, SNRNP200, KAT6B, BDH2, IFT57, TAF3, THAP4, RAB17, RGL1, NEK9, DNAJC13, ABCC2, ADAMTS16, XYLT2, GINM1, B3GNT8, JAKMIP3, LPCAT1, ANKRD28, TENM4, CTNNA1, TBC1D1, WDR33, NEDD9, ANKS1A, PROCR, MEIS1, CCDC40, IGF1R, KDM6A, LETM2, LPCAT3, MCF2L, PIP4K2A, INTS8, NDUFAF2, REV3L, VIM, NAA50, SHANK2, FREM2, EXOC4, DIP2C, CIAPIN1, TRAPPC12, HMG20A, CNP, TLL2, PPM1H, DOCK1, SEPTIN11, ZNF20, PPP1R10, OLFM1, ERBB2, IGFBP7, ARHGDIB, APOM, GCNT2, TNC, TCERG1L, CSNK1G2, VAMP4, ARHGEF28, ZSCAN10, DCPS, MRPL38, TMTC2, PRICKLE2, ACSL1, C1QTNF7, MUCL1, CHCHD3, EIF3M, DBT, MFHAS1, PACS1, EMX1, ITPKB, CDH16, AP2A2, PTPN9, NAV2, RBFOX3, WDR48, FAM91A1, ZNF513, ESPN, FRA10AC1, ATP10A, ZNF251, SLC3A1, HSPG2, POLM, OVCH2, PTH1R, CCDC198, RNF213, TMEM26, CAP2, RASA3, MAT1A, LENG9, UVSSA, SNX29, TRIO, ZNF148, ATF7IP, LEFTY1, ZCCHC7, OR9Q1, MAP3K1, CDK14, VEZF1, HIP1, BICDL1, LRMDA, ACAT1, SLC22A13, CCDC167, EFNA5, CLIC4, RIPOR1, BICC1, KCNJ3, FAM168A, TAGLN2, WWTR1, MOGAT1, EIPR1, FAT1, WDR20, MTURN, QTGAL, MTNR1B, WDR91

Column: 13148_2024_1642_MOESM1_ESM.xlsx-12_Gene_Expression-Unnamed_2
Genes (242): INPP5F, ZNF513, NEDD9, PIP4K2A, FAM168A, DIP2C, LRRC8D, NCK2, LAMA2, ANKS1A, PPP1R10, BDH2, GCNT2, ITPKB, HOXC4, CCDC167, PIEZO1, CDK14, PDLIM4, RERE, PPM1H, PROCR, RPTOR, CAP2, CNP, RAB11FIP3, RASSF8, ATP10A, IGFBP7, BRF1, TBXAS1, ADH6, SNRNP200, HELZ, MTURN, ERBB2, C1QTNF7, EFNA5, GCC2, CASZ1, EEF1E1, ZNF148, GINM1, TRAPPC9, ATF7IP, VIM, FBLN2, AKAP13, NDUFAF2, TLN2, BCAM, FAT1, NRDC, ARHGEF28, LRCH1, WDR48, TRIO, UVSSA, NR1H4, VEPH1, ACSL1, WDR20, NTNG2, ABR, MTNR1B, DOCK1, SHANK2, MAN2A1, TUBGCP2, ATP11A, DENND1A, RIPOR1, PTK2, VAMP4, NAV2, HMG20A, PRICKLE2, DMXL2, ELF5, RBM47, MACROD1, IFT57, PTPRN2, NEK9, KMT2E, PTPN9, LPCAT3, AP2A2, OSBPL3, DNAH5, TMEM213, DNAJC13, MPRIP, PAQR5, LENG9, CDH16, HSPG2, PAX2, CIAPIN1, TMEM26, APOM, KCNJ3, RBFOX3, MFHAS1, ACAT1, GPATCH2, MCF2L, ZCCHC7, POLM, SNX29, CCDC198, DNM2, ADAMTS16, TMEM51, XPO7, TXNDC5, CHLSN, ARHGAP10, THAP4, RAI14, MAST4, LEFTY1, MUCL1, CMIP, WDR91, RGS12, ESPN, SEPTIN11, ARHGDIB, TPK1, FRA10AC1, MTMR14, RAB17, DNAI1, CLIC4, SPATS2L, MACF1, RBPMS, MAP3K1, PHLDB1, VARS2, DBT, RASA3, ILRUN, COPS9, ANKRD28, CSNK1G2, ZNF251, SLC22A13, DCTD, TAF3, FAM91A1, KDM6A, TMTC2, WDR33, FERMT2, HPCAL1, MEIS1, FAM149A, KTN1, BICC1, ASRGL1, EIF3M, SLC3A1, REV3L, WWTR1, RNF213, CCDC40, BDNF, CHCHD3, LPL, SLC25A26, BLTP3B, PACS1, TATDN1, DMTN, TBC1D1, TCERG1L, TAGLN2, PCDH9, ZSCAN10, XYLT2, LPP, KAT6B, TSPAN1, SULT1C2, TNC, ASPA, KMT5B, MAT1A, AFDN, PEG10, PTH1R, AJAP1, IGF1R, KCNJ16, NAA50, MOGAT1, CBX1, TENM4, EMX1, TRAPPC12, FOXO3, AFF3, MITF, SPAG5, QTGAL, ACOT7, MGRN1, SLC4A4, ABCA1, OLFM1, LPCAT1, LRMDA, RGL1, HIP1, JAKMIP3, INTS8, DCPS, CTNNA1, PPP2R2D, TCF7L2, FBXO17, LETM2, EIF4A1, EFHD1, ASAP2, STAU2, TLL2, TGIF1, CUX1, NDUFB4, B3GNT8, ARHGEF7, EXOC4, VCAN, ZNF20, ABCC2, VEZF1, TSPEAR, MRPL38, EIPR1

Column: 13148_2024_1642_MOESM1_ESM.xlsx-13_IF_oncogenes-related_gene
Genes (10): GRAMD1B, PAX2, EMX1, SPAG5, VIM, MCF2L, MAST4, BICDL1, ARHGEF7, ESPN
